Paper: PMC7870953 (part 2 of 4)
Source: Rummagene, which extracts columns of genes from supplementary tables. Genes are given as human symbols even where the study used another organism, and not in the table's order.

Column: 41540_2021_169_MOESM6_ESM.xlsx-LGG-Top_100_TFs_InPheRNo
Caption: gene (see Methods), and ranked TFs by the number of target genes. The top 1**5**  Supplementary Data 5
Genes (100): OVOL1 HEY1 VAX2 PRDM1 PRRX2 FEZF2 PAX6 POU6F1 RREB1 TUB ZNF540 NR2F6 MBD3 E2F8 MEIS3 PEG3 ETV1 RCOR2 ZBTB7B RARG SMAD9 KLF15 REST SIX5 SOX5 ZBTB42 ZBTB4 SALL1 TCF4 THRA STAT6 ZNF25 TSC22D4 FOXP4 MEF2C CERS2 CREB3L1 POU2F3 ZBED2 ELF1 ELF3 SALL2 AHR IRF6 DEAF1 NFKB1 EMX2 HES2 ID4 ZEB2 CREB3L2 ZSCAN18 TCF21 OVOL2 INSM1 KLF5 TEAD4 ZHX3 ZNF552 CDIP1 NR1I3 CEBPB FOXA1 ZNF711 ATF1 SP100 TEAD3 THAP10 SOX8 ARNT2 BATF MYT1L ELF4 VDR FOXP1 RORB PKNOX2 MYBL2 LHX2 HSF2 MYT1 YBX3 RUNX1 NFE2L3 ZIC3 NEUROD6 ZEB1 GRHL2 AFF1 SNAI2 NPAS3 RORC EHF ZBTB47 GATA6 MBD2 NFKB2 ZNF423 MYB CSDC2

Column: 41540_2021_169_MOESM6_ESM.xlsx-LGG-Top_TFs_MRA; 41540_2021_169_MOESM6_ESM.xlsx-LGG-Top_TFs_Context-specific
Caption: gene (see Methods), and ranked TFs by the number of target genes. The top 1**5**  Supplementary Data 5
Genes (100): PAX6 ST18 BCL11A GATA5 LITAF MXI1 TFAP2E ZNF697 RFX6 NFIB RARB ELF5 ZNF516 SREBF1 MEF2B NFE2 TRERF1 MYRF PLAGL1 SALL4 BARX1 RXRG TSC22D4 TFCP2L1 ELK1 IRF4 TBX2 MITF MEOX1 NPAS1 TCF7L1 TSC22D1 PKNOX1 HOMEZ SOX15 CREB5 IRX2 TBX15 HAND2 ARID5A LHX2 ESRRG GRHL3 FOXN3 TCF7 SOX13 YBX2 OSR1 ATF4 SOHLH1 FOXD3 FOXJ1 MYT1L DRGX RFX2 HOXD1 FOXC1 TOX2 THAP12 SALL1 FOXN4 TBX6 ARX NFATC4 POU3F2 MAFA CREB3L2 POU3F1 ZBTB18 NR1I3 MESP2 PRDM8 HOPX MTA3 SOX8 SIM1 TBX4 NKX3-2 NHLH1 PITX2 AFF2 TOX RXRA HIVEP3 PKNOX2 LEF1 ZSCAN31 TCFL5 NR0B1 ZNF114 SUB1 NPAS2 EAF2 ZBED1 KLF7 CSDC2 JDP2 TP73 FOXO1 NFYB

Column: 41540_2021_169_MOESM6_ESM.xlsx-LGG-Top_TFs_Context-restricted
Caption: gene (see Methods), and ranked TFs by the number of target genes. The top 1**5**  Supplementary Data 5
Genes (99): FOXP1 RFX3 ATF4 RARB PKNOX1 PDX1 SOX13 ESX1 FOXG1 NEUROD4 NR6A1 ZFP90 TSHZ3 TFE3 PEG3 NR0B1 SIX3 ATOH7 ZFPM2 AIRE NR1H4 GRHL1 DMRTA2 RARA NRL RXRG TFAP2A LHX9 FOXP2 NFYB ZNF273 BHLHA15 TULP3 ZNF449 ZBTB46 KLF5 EBF3 NKX3-1 TOX2 VAX1 NR2F2 E2F6 ZNF641 L3MBTL4 SOX1 SATB2 FOXK1 ARNT2 WT1 PIAS2 RHOXF1 IRF6 FEZF1 NPAS3 THAP10 FEZF2 SOHLH2 TFDP1 EMX2 GSX1 ZNF280D PBX3 MSX1 SNAI2 NHLH1 POU3F4 TBX5 BARX1 SOX15 PREB ZNF774 TBX2 GSX2 SIX2 CREB3 DDIT3 MAX AHRR PAX8 DNAJC1 AFF2 POU3F1 EBF1 ZNF233 ZBTB7C GLIS1 SMAD7 ZNF880 CERS4 HEYL GTF3A NFATC4 GATA2 CARHSP1 RARG BARX2 TFAP2C OSR1 THAP4

Column: 41540_2021_169_MOESM6_ESM.xlsx-LGG-Top_TFs_Differential_network
Caption: gene (see Methods), and ranked TFs by the number of target genes. The top 1**5**  Supplementary Data 5
Genes (99): PBX3 DMRTA2 ZFP90 CERS4 PREB PDX1 DDIT3 NKX3-1 GSX1 FOXP1 PRDM16 DLX6 PEG3 HOXA2 ZNF880 HOXB4 PAX8 ZNF334 TFDP1 HOXC8 THAP10 ZNF525 ZBTB46 TFAP2C ZNF676 PAX3 ZIC3 FEZF2 ARID3B NR6A1 ZNF641 RARG WT1 ZNF75A SOX1 KDM5D PRRX1 GLIS1 MSX1 PRRX2 HEYL E2F6 GTF3A FOXG1 GATA2 NPAS3 AIRE SOX21 EBF1 EBF3 KLF5 TBX21 SNAI2 TFE3 IKZF4 PITX2 ZNF174 ZNF808 AHR NR0B1 ALX4 THAP4 NEUROD4 NR1H4 CREB3 SATB2 ZFPM2 TFAP2A TBX5 ZNF467 ZBTB47 GRHL1 RHOXF1 ZNF469 GATA4 TULP3 FEZF1 FOXK1 SOX3 NFATC4 TSHZ3 EMX2 BHLHA15 NHLH1 GSX2 ARNT2 FEV IRF6 MAX NR2F2 HOXB5 IRX3 PITX1 MEIS2 BARX2 POU3F4 ZBTB7C HOXB8 ZNF423

Column: 41540_2021_169_MOESM6_ESM.xlsx-LGG-Top_TFs_Most_significant_change_in_expression
Caption: gene (see Methods), and ranked TFs by the number of target genes. The top 1**5**  Supplementary Data 5
Genes (100): FOXP4 MBD2 SOX11 PAX6 ATF1 POU3F2 TSC22D4 NFIX POU3F3 TEAD3 EMX2 MEOX1 TFAP2C HES6 FOXL2 ZNF425 NFKB2 NEUROD1 LHX2 ZBTB47 NR2F1 TUB RORC ELF3 FOXG1 KLF11 TERF2 ZIC3 NEUROD6 SOX6 ZNF423 EHF RREB1 ASCL1 SOX8 ZNF25 OLIG2 ZNF468 OLIG1 RXRG ZBTB18 MYCN ZNF816 SCRT2 ZEB2 ZIC1 ZFP90 HEY1 SOX2 OVOL2 NKX2-2 ARNT2 SOX1 HES2 NR2F6 GSX1 ZNF275 OVOL1 STAT6 KLF5 MYT1L DBX2 SOX3 NPAS3 IKZF3 SALL2 NKX6-2 GRHL2 SOX15 FEZF2 ZNF711 ZNF600 PKNOX2 VDR PRRX2 ZNF552 ZEB1 POU6F1 NEUROD4 HMBOX1 ZNF217 ZBTB7B CDIP1 NEUROD2 ZHX3 RFX3 IRF6 POU3F4 GATA6 TGIF1 THRA NR2E1 ZNF165 SOX21 NR1I3 INSM1 POU2F3 RFX4 TCF4 HMX1

Column: 41540_2021_169_MOESM6_ESM.xlsx-LGG-Top_TFs_Simplified-InPheRNo
Caption: gene (see Methods), and ranked TFs by the number of target genes. The top 1**5**  Supplementary Data 5
Genes (100): ZHX3 FOXN1 ZNF433 ZNF451 PTF1A KLF7 CIC DLX3 GLI2 DLX6 ZFX NFX1 ZNF423 ZNF296 BNC2 ZSCAN30 ZNF467 ZMIZ1 TEF FOXJ3 ZNF652 FOXQ1 ARID4B ZBTB38 GRHL3 IRX3 TTF1 OVOL2 IRF2 E2F6 EGR2 ETV1 ZBTB21 PMS1 PBX4 ZNF83 CAMTA2 ZNF697 ESRRA OVOL1 SETDB1 ZBED1 ZNF513 ZBTB34 SALL1 PBX2 CREB5 ARID1B CERS2 TERF2 TRPS1 ZNF569 ZNF226 TFAP2E MAFK ZNF550 HSF4 ZNF692 NCOR1 PINX1 ID3 OTX1 CREB1 ZNF184 TEAD4 USF2 HOXA5 ZNF875 GLIS2 TSHZ3 BATF3 GABPA E2F1 ZNF585B ZBTB40 ZNF586 HOXA7 MEIS2 TGIF2 JUNB TSC22D4 AP5Z1 NPAS1 ZNF394 NFXL1 SATB1 POU2F1 SOX5 ZBTB11 RCOR3 STAT5B ZNF33A NFATC2 MBD4 ZNF524 ZSCAN29 RNF138 FOXP1 ZNF398 ESR1

Column: 41540_2021_169_MOESM6_ESM.xlsx-LIHC-Top_100_TFs_InPheRNo
Caption: gene (see Methods), and ranked TFs by the number of target genes. The top 1**5**  Supplementary Data 5
Genes (100): CERS6 HLX PRDM2 KLF15 ELK3 TBX5 PRRX2 GLI2 FOXA1 NEUROD6 SATB2 VEZF1 ZNF524 PRDM1 ATF5 TCF4 ZBTB4 PIAS3 YBX3 PPARA PRDM8 THRB NKX2-1 TFAP2C VTN ZNF213 SMARCC2 TFDP1 HIF1A GRHL2 ELF1 CUX2 ZIC3 RUNX1 ID4 ZNF589 RORC AR HNF1A EMX2 OVOL1 CERS2 PLAGL2 MEIS3 CEBPB HOPX PROX1 ZNF827 ZMIZ1 RCOR2 CREB3L1 NR0B2 ZNF563 RXRA TUB PBX1 SALL2 SOX4 HLF FOXA2 OVOL2 ZNF281 ARNT2 NR1H3 EHF FOXF2 SPDEF VDR THRA BHLHE41 CSDC2 KLF5 ZNF444 RREB1 PRRX1 MLXIPL GATA6 IRX1 NR2F6 ZBED2 ZNF532 FOXA3 RARG ZEB2 CEBPA HNF4G IKZF4 GTF2IRD1 HHEX ZSCAN2 NR5A2 NR1I3 CREB3L3 ELF4 KLF7 NR1H4 NR1I2 MYRF TCF12 RERE

Column: 41540_2021_169_MOESM6_ESM.xlsx-LIHC-Top_TFs_MRA
Caption: gene (see Methods), and ranked TFs by the number of target genes. The top 1**5**  Supplementary Data 5
Genes (100): BARX1 MAX ZNF563 TFCP2L1 NANOGP8 ELK1 GATA5 GATA4 ARX MYRF ESRRG TCFL5 VTN NFYB LITAF HOXD1 DMRT2 MEF2B KLF7 TBX15 PROX1 RARA FOXO1 SALL1 ATF5 CREB3L3 PRDM8 DMBX1 TSC22D2 FOXN4 NR1H4 NR0B1 HMGXB3 ONECUT1 SUB1 MITF ZSCAN31 ZBTB18 LEF1 IRX2 CUX2 YBX2 NFIA CREB3L2 PPARA CERS2 E2F5 THRB ZNF114 FOXN3 ZIC2 CARHSP1 JDP2 RFX2 NR5A2 ZBED1 BCL11A TRERF1 TOX2 NR1H3 SREBF1 NR1I3 MSX2 TBX10 HOPX ARID5A TP73 FOXJ1 HAND2 DRGX ZNF516 TBXT FOXK2 TLX1 FOXC1 ZHX2 PKNOX1 SIM1 ATF4 CEBPA SOX13 NKX6-1 THAP12 TBX6 RARB TFAP2E NKX3-2 TFEB SALL4 MYCL RXRA NPAS1 TOX4 MLXIPL EAF2 HLF NFE2 RBPJ POU2F2 DLX3

Column: 41540_2021_169_MOESM6_ESM.xlsx-LIHC-Top_TFs_Context-restricted
Caption: gene (see Methods), and ranked TFs by the number of target genes. The top 1**5**  Supplementary Data 5
Genes (100): SOX6 ZMIZ2 DLX5 DRGX NFYB LHX9 MXI1 FOXP3 ETV5 ZNF215 SREBF1 ZNF697 TFCP2L1 STAT6 TOX2 ZSCAN31 IRF5 OVOL1 MITF TFAP2A GATA4 DNAJC1 ARID3C NR1H4 PITX2 LHX3 ZXDC HOXA13 SIM1 NR0B2 HES2 ZNF22 CREB3L3 WT1 ZNF334 STAT2 FOXP1 MAF SRF MBD4 CREB5 LITAF STAT3 CERS4 NR1I3 RXRA VDR FOXQ1 PAX8 PRDM15 MBD2 NPAS2 MAFA TBX18 UBP1 KLF5 BHLHE41 ZNF821 SUB1 PBX1 NCOR1 TAL2 MECP2 NR1H3 FOXK2 ZBED3 L3MBTL4 ISX HOXB9 SP6 VTN GRHL2 ARID5A PIAS2 BHLHA15 RARA ASCL1 TUB MEIS2 DMRTA1 PPARA ZNF512 IRX5 TRPS1 AFF3 NR2F1 ZNF662 TULP3 NR1I2 HEY1 ZBTB25 CREB3 ZFPM1 ATF5 ESRRA SOX2 HMGB1 ZNF684 YBX2 RFX2

Column: 41540_2021_169_MOESM6_ESM.xlsx-LIHC-Top_TFs_Differential_network
Caption: gene (see Methods), and ranked TFs by the number of target genes. The top 1**5**  Supplementary Data 5
Genes (99): HOXA13 NR1I2 IRX3 DLX5 AFF4 RXRG HOXA5 IRF6 CREB5 ETV1 ZXDB ZNF697 KDM5D MEIS2 ZNF75A DBP SPDEF WT1 FOXA1 ZBED3 SOX6 EVX1 ZNF563 TOX2 SIX4 SATB2 ASCL1 SNAPC4 PAX8 GRHL2 NR0B2 VDR NR1I3 ZNF254 SP6 MBD2 HOXB13 ATF5 TUB PITX2 ZFP3 FOXP3 MEIS1 ZFPM1 ZNF117 HOXB9 TRPS1 TULP3 SIM1 STAT6 ZNF844 FOXP1 HOXD9 FOXQ1 CERS4 IRX5 ZFP1 ZNF785 RUNX1 GFI1 SMAD2 HEY1 TFAP2A DNAJC1 ZBTB4 HOXB6 AFF3 RARA PBX1 LHX2 NR1H4 MAF CREB3L3 HOXC9 OVOL1 ARNT2 SREBF1 DEAF1 ZNF334 PRRX2 HOXA10 ZNF783 HES2 PITX1 IRF7 TFAP2C BHLHE41 HOXC10 NR2F1 STAT2 SOX2 ISX MBD4 ARID5A RORC KLF5 ZNF671 HOXD8 ZNF22

Column: 41540_2021_169_MOESM6_ESM.xlsx-LIHC-Top_TFs_Most_significant_change_in_expression
Caption: gene (see Methods), and ranked TFs by the number of target genes. The top 1**5**  Supplementary Data 5
Genes (100): PRRX1 ZNF436 DBX2 PPARG HOPX PRRX2 ZNF430 NR1H3 VEZF1 PRDM4 NR1H4 THRB ZNF532 NEUROG2 IKZF4 FOXJ3 CEBPA SALL1 RARG ZSCAN2 ZIC3 RXRA RBPJ PROX1 HNF1A CUX2 HLF HLX MTA2 NR5A2 ARID5B ZBTB4 TRERF1 VDR CARHSP1 IRX2 SOX4 CREB3L3 MSX2 HNF4G ONECUT2 EGR3 TSHZ3 ESRRA HHEX RERE CERS2 OVOL2 ZNF444 NR0B2 FOXA3 YBX3 NKX6-1 SOX5 FOXA2 ZMIZ1 IRX1 CBFB GRHL2 NCOR2 PIAS3 GATA4 TWIST1 PHOX2B PPARA TFAP2C ZNF787 TFCP2 KLF15 ARID1B RORC MYRF TFCP2L1 PRDM2 ETV6 ZNF827 NR1I3 CREM BARX2 TBX10 ONECUT1 ZFP3 BHLHE41 NR1I2 GLI3 MLXIPL CDIP1 ZNF431 VTN ZNF287 PAX9 CREB1 RUNX2 RUNX1 PBX1 HNF4A ZNF563 FOXJ2 ELF4 ZNF213

Column: 41540_2021_169_MOESM6_ESM.xlsx-LIHC-Top_TFs_Simplified-InPheRNo
Caption: gene (see Methods), and ranked TFs by the number of target genes. The top 1**5**  Supplementary Data 5
Genes (100): FOXA3 PBX1 NPAS3 ADNP TUB NR1I3 PIAS3 THRA OVOL1 PRRX1 PROX1 KLF5 ZBED2 TEAD3 ZNF471 NR5A2 EHF FOSL2 HNF4G SMARCC2 ELF3 ZBTB47 GLI3 ZEB1 RORC PPARG HLF CREB3L1 HNF4A IRX1 GRHL2 ETV6 ZBTB4 ZFP90 YBX3 ZNF787 ELF4 NR0B2 CDIP1 HMGA1 VDR TFDP1 CREB3L3 CUX2 ZNF563 ELF1 BARX2 ZNF532 NR1H4 SP1 ZNF540 ZNF25 POU2F3 CREB1 PRRX2 FOXG1 RUNX1 FOXA2 TBX5 ZNF217 HES2 ESRRA ZSCAN18 BBX TCF4 GATA6 PLAGL2 FOXN1 CEBPA RARG NR2F6 ZIC3 TCF12 REST TFAP2C OVOL2 ZFP3 VEZF1 KLF15 ZEB2 PRDM2 ZNF827 NR1H3 NR1I2 ZMIZ1 MLXIPL BHLHE41 MBD3 ZNF436 HNF1A NFE2L3 ID4 VTN TRPS1 MYB SALL2 KDM5B ARNT2 POU6F1 PPARA

Column: 41540_2021_169_MOESM6_ESM.xlsx-LIHC-Top_TFs_Context-specific
Caption: gene (see Methods), and ranked TFs by the number of target genes. The top 1**5**  Supplementary Data 5
Genes (100): ZBED1 PPARA ELK1 ZIC2 TBXT TLX1 PRDM8 RARB SALL1 NFYB NPAS1 ONECUT1 MEF2B DMRT2 NKX6-1 CERS2 MLXIPL TBX6 TSC22D2 PROX1 ARID5A GATA5 GATA4 HOPX TBX15 TOX4 ZNF516 ATF5 CREB3L2 FOXC1 CEBPA NFE2 TCFL5 CREB3L3 ZBTB18 HOXD1 BCL11A TBX10 THRB JDP2 CUX2 FOXN3 MAX ZSCAN31 EAF2 NR1I3 KLF7 TFEB SUB1 MSX2 TOX2 VTN TFCP2L1 NR1H4 CARHSP1 BARX1 ZHX2 ATF4 DLX3 ARX NKX3-2 DMBX1 POU2F2 RBPJ SIM1 SOX13 RXRA NFIA NR1H3 DRGX LITAF PKNOX1 TP73 ZNF563 MYRF NANOGP8 ESRRG IRX2 LEF1 FOXO1 FOXJ1 SALL4 RFX2 THAP12 PBX4 MYCL YBX2 MITF SREBF1 TFAP2E NR0B1 TRERF1 NR5A2 FOXK2 HMGXB3 HAND2 E2F5 RARA FOXN4 ZNF114

Column: 41540_2021_169_MOESM6_ESM.xlsx-LUAD-Top_100_TFs_InPheRNo
Caption: gene (see Methods), and ranked TFs by the number of target genes. The top 1**5**  Supplementary Data 5
Genes (100): AFF3 SP100 TCF21 ZFPM1 CUX2 AHR ELF1 STAT4 HHEX DLX1 FEZF2 POU2F3 PHOX2A SMAD9 NFE2L3 BATF TUB ZNF423 PAX6 NR1I3 NFIX CERS4 ZNF181 YBX3 BHLHE40 SOX8 IKZF1 ZNF267 FOXA2 FOXA1 THAP10 ZBED2 NEUROD6 MYT1 TBX3 MECOM THRA PRDM1 MBD3 CEBPB SALL2 ELF3 ZNF358 ZNF683 RORC CREB3L1 SALL1 EOMES ZBED3 HEY2 KLF5 IRF1 LITAF IRF8 ATOH1 ZKSCAN1 NPAS3 IRF4 IRX4 ZEB1 CERS2 NR5A2 ZNF711 FLI1 RCOR2 CREB3L2 BATF2 FOXQ1 GRHL2 BHLHE41 DEAF1 MEIS3 STAT1 KLF15 VAX2 ELF4 HOPX RUNX3 VDR ZNF775 ARNT2 NR0B2 ZBTB47 NFKB2 RUNX1 ZNF540 NR1H3 NKX2-1 ZNF563 ZNF281 ELK3 ZNF653 BMAL2 STAT2 SPI1 SATB2 EMX2 AFF1 ZHX3 ZEB2

Column: 41540_2021_169_MOESM6_ESM.xlsx-LUAD-Top_TFs_MRA
Caption: gene (see Methods), and ranked TFs by the number of target genes. The top 1**5**  Supplementary Data 5
Genes (100): DRGX POU2F2 ARX YBX2 ALX4 POU3F1 NKX2-1 GLIS1 TBXT TFCP2L1 HESX1 ZNF697 ZSCAN31 ZBTB18 ZNF516 HAND2 EAF2 CREB5 ELF5 RXRG TBX4 MTA3 CUX2 HMGB3 MEOX2 TCFL5 IRF4 NPAS1 BCL11A GATA5 RBPJ ZBED1 NPAS2 TOX2 RARB LEF1 BATF VTN RFX2 BHLHE22 SUB1 MITF HIVEP3 LITAF TBX6 PRDM16 TSC22D3 RFX6 TOX ZBTB20 RXRA ZNF710 TP73 SREBF1 MAFA BHLHA15 NFE2 IRX2 FOXO1 TCF7 NFYB BARX1 THRB NKX6-3 FOXJ1 PAX6 MIXL1 ETV5 ZNF114 MYOD1 NKX3-2 FOXC1 NFIA TRERF1 IRF5 HOPX VENTX MEF2B JDP2 TBX15 SALL1 MEOX1 PAX5 NR0B1 PKNOX1 MESP2 RFX4 ST18 SP5 NR1I3 HOXD1 MYRF TBX5 FOXN4 OSR1 DMBX1 MYCL CREB3L2 SOX13 TFAP2E

Column: 41540_2021_169_MOESM6_ESM.xlsx-LUAD-Top_TFs_Context-restricted
Caption: gene (see Methods), and ranked TFs by the number of target genes. The top 1**5**  Supplementary Data 5
Genes (99): GATA4 ZNF487 ZNF512 HEY1 ELF5 OVOL3 TCFL5 PLAGL1 MAFG TRERF1 FOXN4 ESRRG IRX6 OLIG1 NFE2L3 PROX1 HOPX ATF4 PPARG NR0B1 BMAL1 SALL1 VTN MLXIPL RUNX2 FOXB1 NPAS1 POU5F1 LHX9 STAT4 HHEX FOXP2 MXI1 NR1H3 OSR2 BHLHA15 GATA2 POU2F3 SATB2 JDP2 GLIS3 FEZF1 SALL4 HES2 SREBF2 ARNT2 ZSCAN31 BCL11A CREB5 ST18 DRGX IRX1 TP63 L3MBTL4 LITAF EAF2 PAX8 SP5 PRDM8 HAND1 NHLH2 YBX3 NFE2 MXD1 MEF2B ZBED2 HOXD1 TCF7 ONECUT1 NKX2-8 SPDEF NPAS3 MYB BATF TBX15 FOXA2 SOX6 TEAD1 FOXN1 ZNF215 HMGXB3 BARX2 ETV5 IRF6 VENTX PAX5 ESR1 ZNF519 KLF8 NKX2-5 MEOX1 MIXL1 PBX3 SPI1 RXRG CEBPA NR1I2 AFF2 CEBPB

Column: 41540_2021_169_MOESM6_ESM.xlsx-LUAD-Top_TFs_Differential_network
Caption: gene (see Methods), and ranked TFs by the number of target genes. The top 1**5**  Supplementary Data 5
Genes (99): NR1I2 NEUROD1 RORB POU2F3 NR1H4 ZNF880 SOX2 PPARG ASCL2 YBX3 GBX2 BARX2 HES2 ETV4 MLXIPL SPDEF HOXD4 NKX2-5 MYB NPAS3 OSR2 RUNX2 POU5F1 HNF4A OLIG1 FOXA2 HMGXB3 IRF6 FEZF1 ELF5 FOXG1 NR6A1 ZNF114 HOXD11 SOX6 GATA4 EN2 KLF8 NKX2-8 TBX15 SP5 TFAP2C FOXN1 ZBED2 VTN CDX2 ETV5 POU3F2 SATB2 BMAL1 STAT4 LMX1B BATF AFF2 ONECUT3 PAX8 ARNT2 SALL4 ESRRG ESR1 PBX3 SALL1 ONECUT2 DRGX DLX5 HHEX ZIC1 PITX2 SP8 IRX4 ZNF300 ZNF559 ZFP42 CEBPB NEUROG3 GSC GATA2 OVOL1 NFE2 DNAJC1 ZNF714 TEAD4 HAND1 SOX21 PLAG1 IRX1 PROX1 PIAS3 TRERF1 HEY1 IRX6 TP63 ZNF512 MEIS1 ISX HNF4G MYT1 ONECUT1 NFE2L3

Column: 41540_2021_169_MOESM6_ESM.xlsx-LUAD-Top_TFs_Most_significant_change_in_expression
Caption: gene (see Methods), and ranked TFs by the number of target genes. The top 1**5**  Supplementary Data 5
Genes (100): TLX1 PAX6 ZHX2 EN1 SALL1 NFE2 IKZF3 HMGB3 ZNF425 HOXA9 ZNF711 HAND2 NFIA EVX1 CUX2 SOX9 DLX1 NEUROD4 TCF21 FOXA1 TUB ZNF729 ZFHX4 HMX1 ZNF653 BHLHE22 DBX2 PTF1A ZBTB20 GSX1 ZFPM1 GLIS1 NR0B2 CERS3 HEY2 MLXIPL FOXJ1 DRGX DLX2 ELF3 ZNF775 RUNX1 ZNF814 HOPX PAX2 EBF3 ZNF343 ZNF446 ATOH1 MYOD1 ZMIZ1 FOXL2 TBX4 NKX2-8 SP140L HOXD8 PEG3 FOXA2 BATF TBX5 ZNF181 HOXA11 PBX1 PKNOX1 STAT4 ERF IRX3 WIZ ZNF423 ZBED2 NEUROD6 POU5F1B PIAS4 NKX2-1 HOXA13 ELF5 ZNF580 SCRT2 STAT3 SP140 TBX3 HOXD9 ZNF563 MSX1 FEZF1 ZNF844 ZNF317 AHR IRF4 ZNF358 EMX2 MEOX2 ZNF281 NKX2-2 GSC ZBTB47 ZKSCAN1 NEUROG2 THAP10 FEZF2

Column: 41540_2021_169_MOESM6_ESM.xlsx-LUAD-Top_TFs_Simplified-InPheRNo
Caption: gene (see Methods), and ranked TFs by the number of target genes. The top 1**5**  Supplementary Data 5
Genes (100): POU6F1 MSX1 GATA6 TEAD3 PRDM1 IKZF1 THAP10 HMGA1 CDIP1 RREB1 SOX8 ZNF423 AFF3 ZNF708 TUB BATF ZNF441 ELK3 ZNF267 KLF15 DEAF1 ZEB1 ARNT2 MECOM NPAS3 PAX6 ZNF510 ELF3 IRF8 FOXA3 SP140L ZNF404 CAMTA1 CEBPB ZBED2 ETV6 ELF4 STAT6 NFE2L3 HEY2 ZHX3 ZNF559 ETV7 BMAL2 KLF5 ZBED3 MYT1L THRA FOXQ1 IRF4 ZFP90 AHR SP100 EOMES ZSCAN18 EMX2 ZNF775 ZNF653 ZNF181 ZNF84 RFX3 CUX2 NEUROD6 PEG3 ZSCAN30 E2F8 ZNF132 NFKB1 ZNF683 VDR STAT1 MEIS3 POU3F4 RUNX1 RELB MYT1 RUNX3 POU3F3 NFKB2 POU2F3 MSC NKX6-2 SALL2 ZNF610 ZNF302 TCF4 ZNF25 ZNF471 IRF1 FEZF2 OVOL1 SMAD9 ZNF569 STAT4 ZBTB47 FOXA2 EHF MXD4 ZNF540 YBX3

Column: 41540_2021_169_MOESM6_ESM.xlsx-LUAD-Top_TFs_Context-specific
Caption: gene (see Methods), and ranked TFs by the number of target genes. The top 1**5**  Supplementary Data 5
Genes (100): ELF5 ZNF710 BHLHA15 LEF1 YBX2 HOXD1 SOX13 SOX15 THRB HESX1 ZNF114 ZBTB20 NKX6-3 TP73 PKNOX1 NFYB CREB3L2 PRDM16 RXRG ZBED1 LITAF MYOD1 IRX2 GLIS1 MIXL1 VENTX TBXT NKX3-2 TOX ZNF516 EAF2 SUB1 NFE2 ALX4 DMBX1 TSC22D3 PAX5 FOXJ1 TBX5 MYRF PAX6 TBX15 MEOX2 RFX4 SP5 MYCL IRF5 HMGB3 OSR1 SALL1 IRF4 BARX1 SREBF1 NR1I3 JDP2 BCL11A MEF2B TRERF1 ETV5 TCF7 MEOX1 ST18 FOXN4 FOXO1 TBX6 NPAS2 TOX2 GATA5 RARB NPAS1 NFIA MITF BATF HOPX TFCP2L1 CUX2 ZBTB18 RBPJ VTN NKX2-1 TFAP2E TBX4 ZSCAN31 POU2F2 NR0B1 HIVEP3 RXRA TCFL5 DRGX RFX2 HAND2 POU3F1 ZNF697 MESP2 MAFA BHLHE22 ARX CREB5 FOXC1 MTA3

Column: 41540_2021_169_MOESM6_ESM.xlsx-LUSC-Top_100_TFs_InPheRNo
Caption: gene (see Methods), and ranked TFs by the number of target genes. The top 1**5**  Supplementary Data 5
Genes (100): ZNF540 ZNF683 NPAS3 IKZF1 AFF1 ZNF563 EMX2 PAX6 RUNX1 NKX2-1 KLF15 ZNF524 FLI1 FEZF2 SNAI2 ZNF423 JARID2 YBX3 ZBED3 ZEB1 SALL1 MXD4 FOXE1 BMAL2 ELK3 PITX1 ZBTB4 TUB EOMES SMAD9 FOXP1 CUX2 ZNF358 ZBTB16 PROX1 MYBL2 ZNF639 HIF1A RARG CERS2 DLX5 ELF4 PRDM1 ELF3 KLF5 E2F2 RUNX3 CERS3 ZBTB47 NFE2L3 TADA2B NR3C2 NR5A2 VDR AFF3 NEUROD6 ATOH8 ZBTB35 IRF8 BATF THAP10 NR1H3 ZNF441 ZFPM1 IRF4 STAT4 HOPX GRHL2 NFKB2 MSC SOX8 PLAGL2 NR1I3 GRHL3 TOX3 ZNF267 ZEB2 FOXM1 SPI1 ZNF444 ATOH1 RCOR2 SALL2 IRF6 DEAF1 ZBED2 MYT1 ZHX3 ZNF775 AR AHR POU6F1 HMGA1 HES2 TP63 RORC SATB2 STAT2 THRA FOSL1

Column: 41540_2021_169_MOESM6_ESM.xlsx-LUSC-Top_TFs_MRA; 41540_2021_169_MOESM6_ESM.xlsx-LUSC-Top_TFs_Context-specific
Caption: gene (see Methods), and ranked TFs by the number of target genes. The top 1**5**  Supplementary Data 5
Genes (100): LITAF HMGXB3 MITF ZNF114 THRB NPAS1 SOX15 SALL4 MTA3 VENTX YBX2 ZNF516 FOXC1 BHLHA15 TBXT NFIB NPAS2 MYRF ST18 SP5 NFIA MYCL NFE2 ZBED3 FOXK2 TP63 ZBED1 TBX6 PRDM8 MXD1 HMGB3 HOXD1 VTN MAX LEF1 HAND2 TBX15 RFX2 EAF2 MIER3 BARX1 NR3C2 DRGX IRF5 RXRG TFCP2L1 ELF5 TSC22D2 ARID5A ZBTB18 NR1I3 MAFA ATF4 PKNOX1 FOXO1 TOX2 RARA RXRA ARX BCL11A HES2 FOXO4 TCF7 OSR1 TBX4 DMBX1 NFYB HESX1 ZSCAN31 RARB TP73 PRDM16 DMRT2 SREBF1 JDP2 ZNF697 NR0B1 NKX3-2 SUB1 TRERF1 GRHL3 SMAD3 RFX6 TFAP2E SOHLH1 THAP12 ELK1 IRF6 TCFL5 CARHSP1 HMGB2 TCF7L1 MEF2B FOXN4 FOXN3 NHLH1 GATA5 SOX13 NFATC2 ETV5

Column: 41540_2021_169_MOESM6_ESM.xlsx-LUSC-Top_TFs_Context-restricted
Caption: gene (see Methods), and ranked TFs by the number of target genes. The top 1**5**  Supplementary Data 5
Genes (100): OLIG1 TRERF1 HMGB2 ZBED2 FOXN1 AFF3 PKNOX1 IRX1 ZNF408 ZSCAN31 PRDM8 ATF4 TOX2 TGIF1 TSC22D2 HES5 SOX8 NFE2L1 NKX2-8 ZNF641 HNF4G LHX9 ASCL2 POU2F3 BMAL2 ONECUT3 VTN CERS4 NHLH2 PAX5 MXD1 OVOL3 TSC22D3 FOXB1 NKX2-1 NFE2 ZNF664 LITAF FOXA2 LBX2 MXI1 ZFP57 TFDP1 GLIS3 ST18 RFX8 ARX DRGX PAX8 SETDB2 TAL1 KLF11 LCOR NR1H3 HMGXB3 TFAP2A THRB MIXL1 MESP2 ZFP42 ZNF860 RXRG HEY2 PLAGL1 SPI1 HIF1A MYRF FOXD2 MEF2B SP5 KLF15 NPAS1 ELF5 GZF1 NR0B2 MEOX1 KLF8 OSR2 PPARG DEAF1 RARB VENTX ZNF487 HMGA2 ASCL1 POU6F1 BHLHA15 EGR4 NPAS2 TEAD2 THAP4 CEBPA CDIP1 JDP2 HOXD1 TSC22D1 TFCP2L1 MAFB YY2 NKX6-3

Column: 41540_2021_169_MOESM6_ESM.xlsx-LUSC-Top_TFs_Differential_network
Caption: gene (see Methods), and ranked TFs by the number of target genes. The top 1**5**  Supplementary Data 5
Genes (99): LHX5 ZFP57 SP8 HEY1 PLAGL1 IRX1 PPARA TFDP1 HAND1 SHOX2 ISL1 TP53 THRB FOXI2 FOXG1 HOXA2 NKX6-1 NKX2-8 SATB2 MAFB CDX1 POU3F3 NKX2-2 TBX3 KLF15 DEAF1 LIN28B VTN RHOXF1 MNX1 ASCL2 PAX8 HNF4G KLF8 FOXN1 SOHLH1 HES5 HOXB4 CERS4 NR0B2 MYBL2 ALX4 THAP7 RARB TSC22D1 REL HOXA9 POU6F1 DRGX ZNF467 CDIP1 TFAP2A MIXL1 TFCP2L1 GZF1 ZIC3 YBX3 HOXA10 BMAL2 POU3F2 ZNF404 NKX6-3 HOXA3 ONECUT3 ARX TLX1 HMGA2 ELF5 NKX2-1 HEY2 TRPS1 ZFHX4 SOX11 HOXA1 FOXA2 ZFP42 SOX8 SETDB2 ZNF334 ZNF560 HOXA5 ASCL1 HOXB8 NFE2L3 OSR2 KLF11 OTX2 TFAP2B FOXD2 ZBED2 ZNF641 MESP2 DMRT1 POU2F3 SOX1 MYOD1 OLIG1 MEOX1 PRDM8

Column: 41540_2021_169_MOESM6_ESM.xlsx-LUSC-Top_TFs_Most_significant_change_in_expression
Caption: gene (see Methods), and ranked TFs by the number of target genes. The top 1**5**  Supplementary Data 5
Genes (100): ZNF423 NEUROD6 E2F7 DLX6 HOXA1 SOX8 ZBED2 TFAP2A SOX2 SOX17 MYBL2 JARID2 ZNF577 KLF5 ZNF441 NFIC IRF6 ZBED3 ZNF197 ZNF69 BMAL2 ZNF43 SHOX2 TP73 ZBTB16 HMGA1 CUX2 GSX1 FOXM1 GRHL1 RUNX3 HIF1A NFIL3 HOXD11 PEG3 PTF1A IRX6 ZNF639 ZNF33A YBX3 FOSL2 JUND ZNF44 TFAP2C DLX5 TBX4 SNAI2 AFF3 GRHL3 NR5A2 HES2 ZBTB47 TOX3 RORC FOXO4 AR BCL11A NFE2L2 ZNF814 RARG PITX1 NKX2-1 MXD1 MYNN SOX15 ELF4 FOSL1 ZNF844 ID2 HEY1 ARID4A FOXE1 TBX5 ZFPM1 PGR ZNF540 KLF2 NPAS3 OTX1 NFIA ZBTB20 NEUROD1 MXD4 ZNF91 GRHL2 MIXL1 TP63 ZNF429 CERS3 NEUROD4 LHX5 HOXC13 DMRT2 PLAGL2 TBX1 SOX21 THRA PAX9 FOXN1 TADA2B

Column: 41540_2021_169_MOESM6_ESM.xlsx-LUSC-Top_TFs_Simplified-InPheRNo
Caption: gene (see Methods), and ranked TFs by the number of target genes. The top 1**5**  Supplementary Data 5
Genes (100): TP63 RELB ZSCAN18 E2F8 HOXB9 ZNF671 NPAS3 E2F2 ZNF510 ZSCAN30 RORB TEAD4 CUX2 ZBED4 E2F1 STAT5B NFE2L3 DEAF1 MEF2C RUNX1 SP140L CDIP1 TFAP2C HLF ZNF181 RUNX3 AHR SOX8 FOSL1 POU6F1 MYB RCOR1 ZNF132 FOXM1 PRRX2 KLF15 FOSL2 ELF4 HMGA1 ZNF844 ZNF302 HES2 ZBED3 ETV6 MXD4 ZNF415 ELF3 ZBTB4 ZBED2 E2F4 YBX3 ATOH8 REL GRHL2 TADA2B THRA ETV7 ZHX3 VDR ZBTB47 GRHL1 BMAL2 FOXN1 EHF KLF9 TFDP1 TEF KLF5 ZNF441 ZNF540 ZNF84 NR3C2 ASCL2 OVOL1 ZBTB16 SALL2 ZNF708 MYBL2 ARNT2 RARG NEUROD6 PEG3 ZNF423 SMAD9 PITX1 ZEB1 MYT1 HMGB3 AFF3 ZNF25 ZNF471 TGIF2 IRF6 TEAD3 ZNF600 TUB IRF1 PLAGL2 ZNF404 ZNF267

Column: 41540_2021_169_MOESM6_ESM.xlsx-OV-Top_100_TFs_InPheRNo
Caption: gene (see Methods), and ranked TFs by the number of target genes. The top 1**5**  Supplementary Data 5
Genes (100): ATF1 ZBTB20 NR5A2 TOX3 YBX3 AFF4 HNF4G GRHL2 MEIS3 RORA MYB EMX2 REST CREBL2 ELF4 ZNF581 FOXA1 DNAJC1 FOXM1 ZNF33B NR3C2 ZHX3 TEAD2 ELK4 STAT5B ZBED2 SMAD7 ZNF639 CREB3L2 AFF3 ZNF691 NFE2L1 ZNF563 ZNF579 ZNF697 RORC ZNF580 ZBTB4 RREB1 UBTF KLF5 RARG RCOR2 PRRX2 CERS2 ZEB2 ZNF540 NR1I3 PPARA ZBTB41 AFF1 SALL2 SATB2 ZBTB47 YBX1 HLF VDR ZFPM1 FLI1 ETS1 THAP8 TEF BHLHE41 TUB ZNF524 SNAI2 NR2F6 ZNF25 TFAP4 ID4 OVOL2 ZNF362 HMGA1 MXD3 SOX17 CEBPB GLI4 NEUROD6 STAT2 CREB3L1 ZNF628 HEY1 SPI1 ZNF423 ELF1 E2F8 BCL6B ZNF532 ZEB1 PROX1 MEF2C MYRF TBX3 ZNF358 SOX8 PPARG PRDM8 MEIS1 ZSCAN29 ELF3

Column: 41540_2021_169_MOESM6_ESM.xlsx-OV-Top_TFs_MRA
Caption: gene (see Methods), and ranked TFs by the number of target genes. The top 1**5**  Supplementary Data 5
Genes (100): PAX7 EAF2 ZNF18 GATA4 BHLHE22 NFE2 STAT3 ESRRG HMGB3 GATA5 FOXN3 POU2F2 PBX2 NPAS1 MTA2 TBX6 MEF2B SMAD7 HEY1 HMGXB3 ZSCAN31 MAX THAP12 SALL4 ATF1 ZBTB20 THAP1 NFE2L1 ZNF35 BARX1 CTCFL TCF7 TBX15 NR0B1 FOXD2 PGR ARX LEF1 LITAF TCFL5 MEIS1 SOX13 HES4 FOXO4 STAT4 GLIS2 CREB5 ZBED1 BCL11A WT1 CARHSP1 JDP2 ZNF516 CEBPB KLF7 ZBTB33 TBX4 FOXO1 VENTX ZHX2 MESP2 SMAD3 CREB3L2 DRGX ZNF697 TFCP2L1 SUB1 MAFG ST18 RXRA YBX2 SREBF1 TOX2 ATF7 MEOX2 PLAGL1 HOXD1 ZBTB18 E2F5 RFX2 RARB GRHL3 ELK1 IRF5 ATF4 NFYB FOXJ1 PRDM8 SOX7 MITF MYRF CREM NR3C2 TRERF1 FOXK2 BHLHA15 PKNOX1 NKX2-3 ARID5A TULP4

Column: 41540_2021_169_MOESM6_ESM.xlsx-OV-Top_TFs_Context-restricted
Caption: gene (see Methods), and ranked TFs by the number of target genes. The top 1**5**  Supplementary Data 5
Genes (100): CREB5 NR6A1 LEF1 ZFP91 YBX2 FEZF2 THAP1 TFAP2A NRF1 HEY2 TADA2B MYOD1 IKZF2 HNF4G ZFP57 EBF4 DNAJC1 FOXK2 MBD4 ZFX FOXG1 OVOL1 SMAD5 KLF8 GLIS1 ZNF280D TFAP2E TUB PBX3 FOXO4 TP53 CREM SOX9 CREB3 NR3C2 THAP10 AHRR TERF1 HMGB2 SOX15 ZNF33B MEOX1 SOX2 ZNF860 GLIS3 TCF7 THRB ZNF581 FOXN1 ZNF75D ZNF717 CERS6 MTA2 CAMTA1 NFIA RORA TCF15 THAP4 ZBTB3 TCF7L2 ZNF408 IRF9 BCL11A PKNOX2 POU6F1 OLIG3 HMGXB3 AFF2 TFE3 CREB3L2 YBX3 HOXC5 TBX6 ATOH7 TOX4 MXI1 TSC22D3 CEBPA ZNF514 ZBTB46 TP73 TBX10 NR2C1 TEAD4 GTF3A KLF15 ATF4 ZBTB32 OVOL2 HESX1 LITAF MITF HES2 NFIB ZNF513 ATOH8 MEF2B IRF5 TGIF1 ESRRG

Column: 41540_2021_169_MOESM6_ESM.xlsx-OV-Top_TFs_Differential_network
Caption: gene (see Methods), and ranked TFs by the number of target genes. The top 1**5**  Supplementary Data 5
Genes (100): TSC22D3 ATOH8 PBX3 SOX18 NFE2L3 NPAS3 EBF3 HEY2 FOXS1 TP63 TCF7 KLF5 TBX3 HOXC11 TUB ZBTB48 TBX2 NKX6-1 EMX2 HNF4G AR PTF1A ZNF513 IRX6 FEZF2 NKX2-8 ZBTB46 SATB1 PHOX2A PRRX2 SOX2 TOX ZNF521 IKZF3 AHR NFKB2 MYT1 ZFP57 DBP HES2 REST LMX1B TP73 MEOX1 SOX17 MSX1 ZNF467 FOXA1 ZFPM1 GRHL2 DNAJC1 MYOD1 FOXA2 THAP10 GLIS1 ZGLP1 NR2F2 HOXC6 SP8 GATA6 HOXD10 NR6A1 PKNOX2 POU3F3 YBX2 NR0B2 NR2C1 TERF1 FOXG1 AFF2 FOXN1 RORA ZBED2 MYCN POU6F1 RUNX3 IRX1 ZNF408 YBX3 FOXA3 NRF1 KLF15 NKX6-2 SMAD6 OVOL2 OVOL1 SOX21 DEAF1 RHOXF1 TGIF1 MEIS2 IKZF2 GLIS3 KLF8 THRB TEAD4 SOX9 ZIC3 ASCL2 TFAP2A

Column: 41540_2021_169_MOESM6_ESM.xlsx-OV-Top_TFs_Most_significant_change_in_expression
Caption: gene (see Methods), and ranked TFs by the number of target genes. The top 1**5**  Supplementary Data 5
Genes (100): BCL11B ZHX3 NPAS3 ZNF384 KDM5D ZNF837 ID4 ZBTB18 NEUROD6 PAX8 HOXD4 NR2F6 ZNF467 HOXB2 STAT5B RFX1 REST ZNF628 TBX15 FOXL1 DBP DNAJC1 HSF1 HEY1 PROX1 BCL6B SOX12 MEIS1 RORA HOXA13 ETS2 SMAD6 ZNF687 HOXB4 ERF ATF1 ZBED2 EMX2 TEAD2 RELA FEZF1 PLAGL2 RARG TULP3 SOX18 TGIF2 E2F5 ZFY GSX1 TOX3 PRRX2 ZBTB20 ZNF580 ELK1 ETS1 FOXO6 ZBTB45 NFYC THAP8 ZNF540 BHLHE41 OVOL2 EVX1 FOXJ1 SATB2 JUND SOX8 FOXA1 MTA1 PHOX2A ESR1 ZFP64 WIZ IRX2 FOXF1 ELF4 CEBPB PPARG ZNF697 PBX1 JDP2 ZNF787 HOXC4 ZBTB46 ZEB1 SIX5 ZNF362 ZNF777 INSM1 PBX2 SOX17 ZNF579 ZNF691 ZNF93 SIX4 CTCFL HLF HMGA1 MECOM WT1

Column: 41540_2021_169_MOESM6_ESM.xlsx-OV-Top_TFs_Simplified-InPheRNo
Caption: gene (see Methods), and ranked TFs by the number of target genes. The top 1**5**  Supplementary Data 5
Genes (100): TEAD3 MXD3 PITX1 VDR ZFP91 ZNF671 EHF HNF4G HLF TUB YBX3 SP1 HEY1 ZNF628 ZNF24 SMAD9 SATB1 ETV6 TEF MYBL2 ARNT2 ZBTB47 PEG3 ZNF524 RORA ZNF581 CDIP1 ZNF787 KLF9 ZBTB4 FOXM1 MYB ASCL2 ZHX3 ZSCAN18 ETV7 PRRX2 RELB GATA6 SATB2 CEBPB TFAP4 POU2F3 REST ZNF84 OVOL2 E2F2 AFF3 SALL2 SOX8 NFE2L1 E2F8 ZBTB16 ETV1 PPARG ZBED2 RORB ZNF441 ZBTB41 TGIF2 ZSCAN30 RUNX1 MECOM ZEB2 NPAS3 MEF2C BBX AFF1 KLF16 ELF3 ELF4 FOXA1 ZFP90 ZNF579 AHR ZNF540 HMGA1 PLAGL2 POU6F1 RARG TCF4 KLF5 ZEB1 AFF4 HSF1 E2F1 TEAD4 STAT5B ZNF296 OVOL1 NFE2L3 ZNF600 EMX2 CREBL2 ZNF471 ZNF25 ZNF358 NEUROD6 NR2F6 ZNF510

Column: 41540_2021_169_MOESM6_ESM.xlsx-OV-Top_TFs_Context-specific
Caption: gene (see Methods), and ranked TFs by the number of target genes. The top 1**5**  Supplementary Data 5
Genes (100): MEOX2 CEBPB MEIS1 NR3C2 THAP1 NFE2 HES4 MAX LITAF ESRRG E2F5 TULP4 CEBPG MYRF STAT3 FOXK2 ARX RFX2 NFYB GATA4 PBX2 RXRA SOX7 ZBTB18 SMAD7 PRDM8 ZBTB33 TBX6 ZSCAN31 YBX2 RARB CARHSP1 ZNF697 CTCFL PLAGL1 VENTX GLIS2 ATF7 MITF BCL11A CREM DRGX SUB1 EAF2 HMGB3 TBX15 POU2F2 IRF5 FOXO4 ZBTB20 SALL4 PGR HEY1 SMAD3 WT1 ZNF18 CREB5 ATF1 LEF1 FOXO1 HMGXB3 MEF2B NFE2L1 PKNOX1 SOX13 FOXD2 ST18 MESP2 KLF7 ZHX2 HOXD1 BHLHA15 STAT4 TBX4 ARID5A NKX2-3 CREB3L2 FOXN3 SREBF1 BARX1 NPAS1 GATA5 MTA2 MAFG TRERF1 TFCP2L1 TCFL5 TOX2 ZNF35 THAP12 TCF7 ZBED1 NR0B1 FOXJ1 ATF4 GRHL3 BHLHE22 ELK1 ZNF516 JDP2

Column: 41540_2021_169_MOESM6_ESM.xlsx-PAAD-Top_100_TFs_InPheRNo
Caption: gene (see Methods), and ranked TFs by the number of target genes. The top 1**5**  Supplementary Data 5
Genes (100): ELF4 FOXM1 EHF MYB KLF5 ZBED2 TOX3 CREB3L3 CERS2 ZNF639 ZBTB7A KLF15 LHX2 ZNF563 ZNF552 RCOR2 HIC1 FOXA3 NR1H4 SNAI2 THAP10 E2F8 SATB2 CREB3L4 PRDM1 TCF21 SMAD7 ELF1 PRRX2 NEUROD6 PPARG TFAM BMAL2 MYRF CREB3L2 NKX2-1 ELK3 SPDEF EMX2 FOXA2 STAT6 ELF3 OVOL1 RORC ZEB1 AHR HOPX NR0B2 NFE2L1 BHLHE40 GATA6 FOXP1 FOXA1 FOXQ1 ZBTB4 NR1I3 FOXF1 MECOM VAX2 SP100 HSF2 GRHL2 CUX2 HNF1A ETS1 SPI1 PRRX1 ZNF532 YBX3 AFF1 ZFPM1 ETS2 HEYL VDR NR1I2 CEBPB TERF1 E2F6 CREB3L1 ZEB2 HNF4G MSC BHLHE41 RUNX1 PROX1 TUB MEIS3 ZBTB42 BATF OVOL2 RARG ZNF540 NR5A2 AFF3 E2F2 ZNF524 CERS4 ATOH1 SALL2 CSDC2
